Source: Rummagene, which extracts columns of genes from supplementary tables. Genes are given as human symbols even where the study used another organism, and not in the table's order.

Genes (24): ADGRV1, BSND, CABP2, CLCNKA, EDNRB, EPS8, GJB2, GPSM2, ILDR1, MYO15A, MYO7A, OTOA, OTOF, OTOG, PJVK, POU3F4, POU4F3, PTPRQ, SLC26A4, TECTA, USH1C, USH1G, USH2A, WHRN
Column: v1.xml-Table_1-Gene

Paper: PMC6296877
